Paper: PMC4082118
Source: Rummagene, which extracts columns of genes from supplementary tables. Genes are given as human symbols even where the study used another organism, and not in the table's order.

Column: v1.xml-Table_1-Histone
Genes (8): CENPA H3C14 H2BC1 H2AX H3-4 H2BW1 H3-5 H2BC21
